Paper: PMC9983317
Gene lists read by software from the paper's tables and supplementary files (Rummagene). Names were converted to human gene symbols, whatever the organism studied; row order is not kept.

Column: JCMM-27-672-s015.csv--Supplementary_Table_10_Repeatability_values_of_EMT-related_molecules
Caption: molecules, including SNAI1, VIM and TGF‐β1, were mostly affected by FSTL3 (Figure 5D, Table **S10**)  Table S10  Click here for additional data file
Genes (315): A2M ABTB1 ACTA2 ACTC1 ACTN1 ADAM12 ADAMTS1 ADD2 ADORA2A ALOX15B ALOX5AP ALPL AMPH ANKRD13D APLNR APOC1 ARHGEF1 AXL BGN BOK BRD4 CAV1 CAVIN1 CBX6 CCL18 CCN1 CCN2 CCN4 CCN5 CD248 CD4 CD40 CD82 CDH11 CDH2 CDH5 CDKN2B CHRDL2 CHRM4 CHRNA3 CHRNE CHST14 CHST3 COL12A1 COL18A1 COL1A1 COL1A2 COL3A1 COL4A1 COL5A1 COL6A1 COL6A3 COLGALT1 CORO1A COX7A1 CRISPLD2 CSF1R CTHRC1 CTSB CTSD CTSL CTXN1 CYGB CYP21A2 DBN1 DCN DDR2 DKK3 DLG4 DNAJB5 DOCK2 DPYSL3 EFEMP1 EFEMP2 EGFL7 EGLN2 EGR2 ELL EMILIN1 EMP3 ENG ENO2 EOMES EPHB6 EPOR ERG FBLN5 FBN1 FHL1 FHL3 FIBIN FLI1 FLNA FLNC FMNL3 FN1 FOSL1 FOXC1 FOXC2 FOXF1 FOXP3 FSCN1 FST FZD2 FZD8 GADD45A GADD45B GAS7 GATA3 GFAP GGT5 GLI1 GLI2 GLIS2 GNAI2 GPC1 GPM6A GPNMB GREM1 GSC GSN GUCY1A1 HAMP HAND1 HAND2 HDAC7 HEG1 HIF1A HMCN1 HMOX1 HSD11B1 HTRA1 ICAM1 IGFBP3 IGFBP4 IGFBP5 IGFBP6 IGFBP7 ILK INHBA IRF7 IRS1 ITGA7 ITGAM ITGAX ITGB3 ITGB5 ITGBL1 JAG2 KCTD15 KIFC3 KLF11 KLF2 KRT17 L1CAM LAMA4 LAMA5 LAMB3 LATS2 LGALS1 LILRB3 LLGL1 LOX LOXL1 LOXL2 LOXL3 LOXL4 LSP1 LTBP1 LTBP4 LYL1 LZTS2 MAF MAP1A MAP7D1 MARK4 MEIS2 MEOX1 MEX3B MFGE8 MITF MMP14 MMP17 MMP2 MMP9 MRC2 MSRB3 MT2A MXRA5 MXRA8 MYL9 MYO5A MYO9B NAB2 NAGK NALCN NELFCD NFATC1 NLRP3 NOS3 NOTCH3 NOTCH4 NOX4 NRP2 NUAK1 OSM PAPPA PARD6G PCDH10 PCDH7 PCGF2 PCOLCE PDGFB PDGFRB PDPN PECAM1 PELI3 PGF PI4K2A PIM1 PLAT PLAU PLAUR PLXNA4 PMP22 PNPLA6 PPP1R13L PREX1 PRF1 PRKD1 PRKD2 PRRX2 PSAP PTAFR PTGIS PTHLH PTPN6 PTPRU PXDN RAB34 RADIL RARA RASA3 RASIP1 RBMS3 RELB RELN RHOJ RNF150 RRAS RTN1 RUNX3 S1PR1 SERPINE1 SERPINF1 SERPINH1 SFRP4 SGCD SKI SLIT2 SMAD2 SNAI1 SNAI2 SOCS3 SOX17 SPARC SPHK1 SPI1 SPON1 SPP1 SPSB1 SRC STX11 STX1A SULF1 SV2B TAGLN TCF7L1 TEAD3 TGFB1 TGFB1I1 TGFB3 TGM2 THBD THBS1 THBS2 THY1 TIMP2 TIMP3 TNC TNFAIP2 TP63 TPM2 TPP1 TUBA1A TUBB2A TWIST1 TWIST2 UCHL1 ULK1 UNC5B USP11 VASN VCAN VEGFC VIM VTN VWF WAS WNT2 WWTR1 ZBTB16 ZBTB4 ZNF423 ZNF521

Column: JCMM-27-672-s010.xlsx-Venn_diagram-Correlated_Gene
Caption: to identify common molecules related to FSTL3 using a Venn diagram (Figure 4A, Table **S6**)  Table S6  Click here for additional data file
Genes (1339): A1BG A2M A4GALT ABCA3 ABHD4 ABHD8 ABI3 ABLIM3 ABTB1 ACKR1 ACKR3 ACP5 ACTA2 ACTC1 ACTG2 ACTN1 ADAM11 ADAM12 ADAM19 ADAM23 ADAM33 ADAM8 ADAMTS1 ADAMTS10 ADAMTS12 ADAMTS14 ADAMTS16 ADAMTS2 ADAMTS4 ADAMTS7 ADAMTSL4 ADARB1 ADCY2 ADCY4 ADCY5 ADCY7 ADD2 ADGRA2 ADGRB1 ADGRB2 ADGRD1 ADGRE2 ADGRG3 ADORA2A AEBP1 AFAP1L1 AGAP3 AGRN AGTR1 AHDC1 AHNAK2 AIP AKR1B1 AKT3 ALK ALOX15B ALOX5AP ALPK2 ALPL AMOTL1 AMPH AMZ1 ANGPTL2 ANKRD13D ANKRD35 ANKRD53 ANTXR1 ANXA8 AOC3 AP1M1 APBA2 APBB1 APC2 APCDD1L APLNR APLP1 APOC1 APOE AQP1 ARHGAP10 ARHGAP23 ARHGAP30 ARHGAP45 ARHGAP9 ARHGEF1 ARHGEF15 ARHGEF17 ARHGEF18 ARHGEF25 ARHGEF4 ARL4C ARMC9 ARRB2 ARRDC2 ARSI ASB2 ATP10A ATP8B2 ATP8B3 AXL B3GALT4 B3GAT1 B3GNT9 BASP1 BCAM BCL6B BCL9L BEAN1 BGN BICC1 BIRC7 BMERB1 BMP1 BMP8A BNC2 BOC BOK BRD4 BRSK1 C1QA C1QB C1QC C1QL1 C1QTNF4 C1QTNF6 C1R C1S C3 C3AR1 C4A C5AR1 CACNA1H CACNA2D1 CADM3 CADM4 CALB2 CALHM2 CALHM5 CAMK1G CAMK2B CAND2 CAPG CASQ2 CASTOR2 CAV1 CAVIN1 CAVIN3 CBARP CBX6 CCDC102A CCDC136 CCDC184 CCDC8 CCDC80 CCL14 CCL18 CCL21 CCM2L CCN1 CCN2 CCN4 CCN5 CD14 CD163 CD248 CD276 CD300A CD300E CD300LB CD300LF CD34 CD37 CD4 CD40 CD53 CD68 CD7 CD72 CD81 CD82 CD93 CDH11 CDH2 CDH23 CDH5 CDIP1 CDIPT CDKN2B CDO1 CDR2L CEND1 CERCAM CFD CFH CFP CGB3 CGB5 CGB7 CGB8 CHPF CHRD CHRDL1 CHRDL2 CHRM2 CHRM4 CHRNA3 CHRNE CHST1 CHST10 CHST11 CHST12 CHST14 CHST2 CHST3 CHST7 CIC CILP CIMAP1B CLCF1 CLDN5 CLEC11A CLEC14A CLEC3B CLEC5A CLIP3 CLMP CLSTN3 CMTM3 CNIH2 CNN1 CNN2 CNNM2 CNP CNPY4 CNRIP1 CNTN1 CNTNAP1 COL10A1 COL11A1 COL12A1 COL13A1 COL14A1 COL15A1 COL18A1 COL1A1 COL1A2 COL22A1 COL3A1 COL4A1 COL4A2 COL5A1 COL5A2 COL5A3 COL6A1 COL6A2 COL6A3 COL8A1 COL8A2 COLEC12 COLGALT1 COMP COPZ2 CORIN CORO1A CORO6 COX7A1 COXFA4L2 CPT1C CPXM1 CPXM2 CPZ CRABP2 CRIP2 CRISPLD1 CRISPLD2 CRLF1 CRMP1 CRTAC1 CRYAB CSDC2 CSF1 CSF1R CSF2RB CSF3R CSMD2 CSPG4 CST6 CTF1 CTHRC1 CTIF CTSB CTSD CTSK CTSL CTSZ CTXN1 CYB5R3 CYBC1 CYGB CYP21A2 CYP26B1 CYP27C1 CYS1 CYTH4 DAAM2 DACT3 DBN1 DCHS1 DCN DCTN1 DDR2 DENND3 DENND6B DEPP1 DES DGKI DHH DIPK1B DIPK2B DIRAS1 DKK3 DLG4 DLK2 DNAJB5 DOCK2 DOK2 DOK3 DOK5 DPEP2 DPP6 DPP7 DPT DPYSL3 DPYSL4 DSE DYSF DZIP1L EBF4 ECEL1 ECSCR EFEMP1 EFEMP2 EFHD1 EFNB3 EFS EGFL7 EGLN2 EGR2 EHBP1L1 EHD1 EHD2 EHD3 ELFN2 ELL ELN EMILIN1 EMILIN2 EML1 EML3 EMP3 ENDOV ENG ENO2 EPHB6 EPOR EPYC ESAM EVA1B EVC EVC2 EVL EXOC3L1 EXOC3L2 EXTL1 EYA4 F2RL3 FADS2 FADS3 FAM110B FAM110D FAM124A FAM167B FAM168A FAM171A2 FAM180A FAM20A FAM20C FAM219A FAM43B FAM78A FAM89B FAP FBLN1 FBLN2 FBLN5 FBLN7 FBN1 FBXL7 FBXO17 FCGR1A FCGR2B FCGR2C FCGR3A FCN1 FCN3 FES FEZ1 FFAR3 FGD2 FGD5 FGFR1 FGR FHL1 FHL3 FIBIN FLI1 FLNA FLNC FLT3LG FLT4 FLVCR2 FMNL1 FMNL3 FN1 FNDC1 FNDC4 FOLR2 FOSL1 FOXC1 FOXC2 FOXD3 FOXF1 FOXP3 FOXS1 FPR1 FRMD8 FSCN1 FST FXYD6 FZD1 FZD2 FZD8 GABRD GADD45B GALNT14 GALNT15 GALNT17 GAMT GAP43 GAS1 GAS2L1 GAS7 GATA3 GDF6 GEM GFAP GFPT2 GGT5 GIMAP1 GIMAP5 GIMAP6 GJA4 GJA5 GJD3 GLI1 GLI2 GLI3 GLIS1 GLIS2 GNAI2 GNAO1 GPBAR1 GPC1 GPIHBP1 GPM6A GPNMB GPR132 GPR146 GPR161 GPR162 GPR173 GPR176 GPR4 GPR68 GPR84 GPRC5B GPSM1 GPX3 GREM1 GRID1 GRIK5 GRIN3B GRN GSC GSDME GSN GUCA1A GUCY1A1 GYPC HAGHL HAMP HAND1 HAND2 HAPLN3 HAS1 HCK HCN2 HCST HDAC7 HECW1 HEG1 HELZ2 HES7 HEY2 HEYL HHIPL1 HIC1 HK3 HLA-DPB1 HLX HMCN1 HMOX1 HOMER3 HOPX HOXB2 HOXC9 HRH2 HS3ST2 HS3ST3A1 HS3ST3B1 HSD11B1 HSD17B14 HSD17B6 HSPA12B HSPA6 HSPB1 HSPB2 HSPB6 HSPB7 HSPB8 HTRA1 HTRA3 HVCN1 ICAM1 ICAM5 IFFO1 IFI30 IGDCC4 IGFBP3 IGFBP4 IGFBP5 IGFBP6 IGFBP7 IGFLR1 IGLON5 IGSF9B IL10RA IL17B IL18BP IL1RN IL21R IL4I1 ILK INA INHBA INKA1 INMT INSYN1 IQSEC3 IRAG1 IRF7 IRS1 ISG15 ISG20 ISL2 ISLR ISLR2 ISM1 ISYNA1 ITGA11 ITGA5 ITGA7 ITGAM ITGAX ITGB2 ITGB3 ITGB5 ITGBL1 ITIH5 ITPRIP JAG2 JAM3 JCAD JPH2 JPH4 KANK2 KANK3 KCNAB2 KCND1 KCNE1 KCNE4 KCNG2 KCNH2 KCNJ15 KCNJ8 KCNK12 KCNK13 KCNMB1 KCNN3 KCTD1 KCTD11 KCTD15 KCTD8 KIAA0930 KIAA1549L KIAA1755 KIF17 KIF5A KIFC3 KIRREL1 KLF2 KLHDC7B KLHDC8A KLHDC8B KLHL21 KLHL30 KLK10 KRABD3 KRT16 KRT17 KRT86 L1CAM LAIR1 LAMA4 LAMA5 LAMB2 LAMB3 LAMP5 LAPTM5 LAT LAT2 LATS2 LAYN LBH LCAT LDB3 LDLRAD2 LDOC1 LGALS1 LGI4 LHFPL6 LILRA1 LILRA2 LILRA6 LILRB1 LILRB2 LILRB3 LILRB4 LILRB5 LIMD2 LIMS2 LIN37 LLGL1 LMCD1 LMF2 LMOD1 LOX LOXL1 LOXL2 LOXL3 LOXL4 LRFN1 LRFN3 LRRC15 LRRC25 LRRC32 LRRC4B LRRC4C LRRC8A LRRN2 LRRN4CL LSAMP LSP1 LST1 LTB LTBP1 LTBP2 LTBP3 LTBP4 LTC4S LY6E LYL1 LYNX1 LYPD3 LZTS1 LZTS2 MAB21L2 MAF MAFB MAGED4 MAGED4B MAGEL2 MAN2B1 MAP1A MAP3K12 MAP3K3 MAP3K6 MAP7D1 MAPK11 MAPK12 MAPKBP1 MARCO MARK4 MASP1 MATK MCAM MCEMP1 MCHR1 MCOLN1 MDFI MDGA1 MEDAG MEGF6 MEIS1 MEIS2 MEIS3 MEOX1 MEOX2 METRN MEX3B MFAP2 MFAP4 MFAP5 MFGE8 MFNG MFRP MFSD12 MGAT1 MGP MIER2 MITF MLC1 MMP11 MMP14 MMP17 MMP2 MMP23B MMP25 MMP9 MMRN2 MN1 MNT MOV10L1 MPP2 MRAS MRC2 MRGPRF MRTFA MSC MSLN MSN MSRB3 MT2A MXRA5 MXRA7 MXRA8 MYH11 MYL9 MYLK MYO1F MYO1G MYO5A MYO9B N4BP3 NAALADL1 NAB2 NACAD NACC2 NAGK NALCN NAT14 NATD1 NCAM2 NCF1 NCF2 NDEL1 NDN NDRG4 NDST1 NEFH NFAM1 NFATC1 NFKB2 NFKBIE NGFR NHSL2 NID2 NINJ1 NIPAL4 NKAIN4 NLGN2 NLRP1 NLRP3 NMUR1 NNMT NOG NOS3 NOTCH3 NOTCH4 NOVA2 NOX4 NPR1 NPTX1 NPTXR NRP2 NRROS NRTN NTM NTN1 NTNG2 NTRK1 NTRK3 NUAK1 NUCB1 NUDT10 NUMBL NXN NXPH3 OBSL1 OLFM1 OLFM2 OLFML2B OPRL1 OSCAR OSM OSMR OTOA P2RX1 P2RY6 P3H1 P3H3 P4HA3 PACS1 PALM PANX2 PAPPA PARD6G PARVG PCBP3 PCDH10 PCDH12 PCDH7 PCDH9 PCDHB3 PCDHB5 PCDHB6 PCDHB7 PCDHGA12 PCDHGA4 PCDHGA5 PCDHGB4 PCDHGB5 PCDHGB7 PCED1B PCGF2 PCOLCE PCOLCE2 PCSK5 PDCD1 PDE1B PDE2A PDE6G PDGFB PDGFRB PDLIM2 PDLIM3 PDLIM4 PDLIM7 PDPN PDZD4 PDZD7 PDZRN4 PEAR1 PECAM1 PELI3 PERM1 PGF PHF1 PHKG1 PHYHIP PI4K2A PIANP PIK3CD PIK3R5 PIK3R6 PILRA PIM1 PIP5K1C PIP5KL1 PKN1 PLA2G15 PLA2G5 PLAAT3 PLAT PLAU PLAUR PLBD2 PLCB2 PLD3 PLEKHF1 PLEKHG2 PLEKHM2 PLEKHN1 PLEKHO1 PLEKHO2 PLPP4 PLPP7 PLPPR2 PLSCR3 PLTP PLVAP PLXDC1 PLXDC2 PLXNA4 PLXND1 PMP22 PNMA1 PNMA6A PNMA8B PNPLA6 PODN PODNL1 POMC POPDC2 PPFIA2 PPM1F PPM1M PPP1R12C PPP1R13L PPP1R14A PPP1R18 PPP1R3C PPP2R2B PRAM1 PRDM6 PRELP PREX1 PRF1 PRICKLE1 PRKD1 PRKD2 PRPH PRPH2 PRR16 PRR29 PRRX1 PRRX2 PRX PSAP PSD PSTPIP1 PTAFR PTCH2 PTGDS PTGER3 PTGIR PTGIS PTH1R PTHLH PTPN5 PTPN6 PTPRM PTPRN PTPRS PTPRU PWWP3A PXDN PYGM RAB31 RAB34 RAB3IL1 RABAC1 RADIL RAET1G RAMP1 RAMP2 RAMP3 RARA RARRES2 RASA3 RASA4 RASAL3 RASGRP2 RASGRP4 RASIP1 RASL12 RASSF4 RBMS3 RBPMS2 RCN3 REEP2 RELB RELN RELT REM1 RETN RFLNB RFTN1 RGMA RGS19 RGS9 RHBDF2 RHOG RHOJ RILPL1 RIMBP3 RIMBP3C RIPOR1 RNF121 RNF122 RNF150 RNF166 RNF215 ROBO1 ROBO3 ROBO4 ROR2 RRAD RRAS RSPO1 RSPO3 RTL5 RTL8B RTN1 RTN4RL2 RUNX1T1 RUNX3 RYR1 S1PR1 S1PR2 S1PR3 SALL2 SAMD11 SAMD14 SAMD4A SAMD4B SARDH SASH3 SBNO2 SCARF1 SCARF2 SCHIP1 SCN1B SCN2B SCNN1D SDK1 SDS SEC14L1 SECTM1 SELP SELPLG SEMA3G SEMA6B SEMA6C SEMA7A SEPTIN3 SEPTIN4 SEPTIN5 SERPINE1 SERPINF1 SERPING1 SERPINH1 SFRP2 SFRP4 SFXN3 SGCA SGCD SH2D3C SH2D5 SH3GL1 SH3RF3 SHANK1 SHANK3 SHFL SHISA2 SHISA4 SHISAL1 SIGLEC1 SIGLEC14 SIGLEC5 SIGLEC7 SIGLEC9 SIN3B SIPA1 SIRPA SIRPB1 SIRPB2 SIX5 SKI SLA SLAMF8 SLC11A1 SLC12A4 SLC12A5 SLC15A3 SLC1A3 SLC22A17 SLC24A3 SLC27A3 SLC2A14 SLC2A6 SLC35F6 SLC37A2 SLC38A7 SLC39A13 SLC43A3 SLC45A1 SLC49A3 SLC4A11 SLC4A3 SLC66A2 SLC6A17 SLC7A7 SLCO2B1 SLIT2 SLIT3 SMARCD3 SMG6 SNAI1 SNAI3 SNAP25 SNAPC2 SNCG SNED1 SNX33 SOCS3 SORCS1 SORCS2 SOX10 SOX17 SOX18 SOX8 SPARC SPATC1 SPEG SPHK1 SPI1 SPINK6 SPOCK1 SPON1 SPON2 SPP1 SPRED3 SPSB1 SPSB4 SPTBN4 SRPX ST6GALNAC5 STAB1 STAC STARD3 STARD8 STK32B STMN3 STON1 STX11 STX1A STX1B SULF1 SUPT5H SUSD2 SV2A SV2B SYDE1 SYNE3 SYNGR1 SYNPO SYNPO2 SYPL2 SYT11 SYT3 TAFA1 TAFA5 TAGLN TAMALIN TBC1D10C TBC1D17 TBKBP1 TBX1 TBX2 TBXA2R TCEA2 TCEAL2 TCF15 TCF21 TCF7L1 TCN2 TEAD3 TENM3 TENM4 TGFB1 TGFB1I1 TGFB3 TGM2 THBD THBS1 THBS2 THBS3 THBS4 THEMIS2 THSD7A THY1 TICAM1 TIE1 TIMP2 TIMP3 TIPE2 TLN1 TLR9 TM6SF2 TMCC2 TMEM109 TMEM119 TMEM121 TMEM132E TMEM140 TMEM151A TMEM200B TMEM204 TMEM255B TMEM59L TMEM86A TNC TNFAIP2 TNFRSF18 TNFRSF4 TNFRSF8 TNFSF12 TNK2 TNNI2 TNS1 TNS3 TNXB TOX2 TPBG TPM2 TPP1 TPSAB1 TPSB2 TPST1 TREM1 TREM2 TRIM46 TRIM9 TRO TRPV2 TRPV4 TSHZ2 TSHZ3 TSKS TSPAN11 TSPAN32 TSPAN4 TSPYL5 TTC7A TTC7B TTYH2 TUB TUBA1A TUBB2A TUBB6 TUBG2 TWIST1 TWIST2 TYMP TYROBP UAP1L1 UBE2E2 UBTD1 UCHL1 UCN2 ULK1 UNC5A UNC5B USHBP1 USP11 UST VAMP5 VASH1 VASN VAT1 VAX2 VCAN VEGFB VEGFC VGLL3 VIM VIPR2 VKORC1 VMO1 VSIG4 VSIR VTN VWF WAS WBP1L WDR81 WDR86 WFDC1 WNT10A WNT2 WNT9A WTIP WWTR1 XIRP1 YPEL3 YPEL4 ZBTB16 ZBTB17 ZBTB4 ZBTB46 ZBTB47 ZFYVE1 ZMYND15 ZNF135 ZNF319 ZNF366 ZNF385A ZNF385D ZNF423 ZNF467 ZNF469 ZNF512B ZNF521 ZNF668 ZNF835 ZNF853 ZSWIM4 ZSWIM8

Column: JCMM-27-672-s014.xlsx-Axonal_Guidance_Signaling-Supplementary_Table_9_Molecules_involved_in_EMT-related_signaling
Caption: was performed on the molecules affected by these EMT‐related signalling mechanisms (Figure 5A, Table **S9**)  Table S9  Click here for additional data file
Genes (174): ARID1A ASH2L BARX1 BARX2 BMI1 CAVIN1 CBFA2T3 CBX1 CDKN2A CEBPA CEBPD CEBPE CEP290 CREBBP CTNNB1 CUX1 DLX3 DUX4 EGR1 EGR3 EN2 EOMES EP300 EPAS1 ERF ERG ETS1 ETV4 ETV5 EZH2 FEV FOSB FOSL1 FOXC1 FOXC2 FOXD1 FOXF1 FOXM1 FOXO1 FOXO3 FOXO4 FOXP3 GABPA GABPB1 GBX2 GCM1 GLI1 GLI2 GRHL2 GTF3A HDAC1 HDAC10 HDAC2 HDAC6 HEYL HIF1A HIVEP2 HIVEP3 HLX HMGB2 HNF1B HOXA3 HOXA9 HOXB5 HOXB7 HOXC8 HOXC9 HOXD3 HOXD9 HTT ID1 ID2 ID3 IRF7 IRF8 JUN JUNB KAT2B KEAP1 KLF11 KLF2 KLF5 KLF6 KLF7 KMT2C LHX2 LIMD1 MAFB MAGED1 MBD2 MED16 MEOX1 MEOX2 MRTFA MRTFB MTA1 MTF1 MYCN MYF6 NCOR2 NEUROD1 NEUROG1 NFATC1 NFKB1 NFKB2 NFKBIB NKX3-1 NOSTRIN NOTCH1 OVOL1 PAX2 PIAS3 PITX2 PPARGC1A PRDM1 PRDM4 PRDM8 PSIP1 PURA RBPJ RNF4 RRP1B RUNX1 RUNX1T1 RUNX3 SIM2 SMAD2 SMAD3 SMAD7 SMARCA4 SNAI1 SNAI2 SNW1 SOX10 SOX13 SOX2 SOX4 SOX7 SOX9 SP1 SP3 SPDEF SPI1 SS18 STAT3 STAT6 SUFU TAF1C TAF4 TCF4 TCL1A TFAP2A TFAP2C TP53 TP63 TP73 TSHZ3 TWIST1 VHL WT1 WWC1 YAP1 YBX1 YY1 ZBTB17 ZBTB46 ZEB1 ZFHX3 ZGPAT ZNF24 ZNF350 ZNF521 ZSCAN1 ZXDC

Column: JCMM-27-672-s014.xlsx-Signaling_by_Rho_Family_GTPase-2000-2021_QIAGEN_All_rights_reserved
Caption: was performed on the molecules affected by these EMT‐related signalling mechanisms (Figure 5A, Table **S9**)  Table S9  Click here for additional data file
Genes (169): ALX3 APBB1 ARID5B ARNT BARX2 BCL10 BHLHE22 CAVIN1 CBFA2T3 CBX1 CBX3 CDKN2A CEBPA CEBPB CEBPD CEBPE CTBP2 CTNNB1 CUX1 CYLD DDIT3 DNAJB6 ECSIT EOMES ERG ETS1 ETV1 ETV4 ETV5 ETV6 FHL2 FOS FOXA1 FOXA2 FOXC2 FOXF1 FOXF2 FOXM1 FOXN3 FOXO3 FOXO4 FUS GABPB1 GATA4 GATA5 GATA6 GFI1 HAND2 HDAC3 HIF1A HMGB1 HOXA10 HOXA4 HOXB4 HOXB5 HOXB8 HOXD3 HSF4 HTATIP2 ID2 ID3 ID4 IRF3 JUN JUNB JUND KCNIP3 KLF11 KLF17 KLF2 KLF3 KLF4 LEF1 LPXN LYL1 MAML1 MED16 MEF2A MEF2C MEOX2 MRTFA MRTFB MSX2 MTA3 MYB MYC MYCN MYOCD MYOD1 MZF1 NFATC1 NFATC2 NFE2L2 NFKB1 NFKBID NFYB NKX2-5 NOSTRIN NOTCH1 NOTCH2 NOTCH3 NOTCH4 NRF1 OLIG2 PAX2 PAX4 PAX5 PAX7 PCGF2 PDLIM1 PITX2 PKNOX2 PLAGL2 PRDM4 PRDM8 PTTG1 PURA PURB RAD21 RB1 REL RELA RELB RRP1B RUNX1 RUNX2 RUNX3 SF1 SIM2 SKI SKIL SMAD1 SMAD2 SMAD3 SMAD4 SMAD7 SMARCA2 SMARCA4 SNAI1 SNAI2 SOX9 SP1 SP2 SP3 SPDEF SPI1 SPZ1 SRF STAT3 TBX5 TCF4 TCL1A TEAD1 TEAD3 TEAD4 TEF TFAP4 TP53 TP63 TWIST1 TWIST2 VDR VHL WDR5 WWC1 YAP1 YY1 ZNF148 ZXDC

Column: JCMM-27-672-s014.xlsx-EMT-development-2000-2021_QIAGEN_All_rights_reserved
Caption: was performed on the molecules affected by these EMT‐related signalling mechanisms (Figure 5A, Table **S9**)  Table S9  Click here for additional data file
Genes (125): ACTN4 ALX1 ARID1A ARID2 ARNT2 BCL10 BRCA1 CDX2 CEP290 CREBBP CTNNB1 CUX1 CYLD DLX5 DNAJB6 DTX1 DUX4 ECSIT EGR1 EOMES ERF ERG ETS1 ETV1 ETV4 EZH2 FOS FOSL2 FOXA2 FOXM1 FUS GFI1 GLI1 GLI2 GLI3 GLIS2 GSC HDAC1 HHEX HIF1A HMG20A HMGA1 HMGB2 HNF1B HOXA13 HOXA9 HOXB9 HOXC6 HOXC8 HOXC9 HOXD9 HTATIP2 ISX JUN JUNB KAT2B KLF11 MED12 MEIS2 MEN1 MEOX1 MESP1 MESP2 MITF MSX2 MTA1 MTA3 MTDH MYB MYC NANOG NDN NEO1 NFATC2 NFIA NFIB NFKB1 NFKBIA NFYB NKX3-1 NOTCH1 OVOL1 PCGF2 PDLIM1 PIAS3 PITX2 POU5F1 PRDM1 PSMD10 RB1 REL RELA RELB RFX3 RUNX3 SCX SIM1 SIRT1 SIX5 SKI SKIL SMAD2 SMAD3 SMAD4 SMARCA4 SNAI1 SOX13 SOX2 SP100 SPZ1 SS18 STAT3 STAT4 SUFU TAF1C TEAD4 TFAP4 TP53 TP63 TP73 TRIM29 TRPS1 TWIST1 TWIST2 VDR

Column: JCMM-27-672-s014.xlsx-Regulation_of_the_EMT_pathway-2000-2021_QIAGEN_All_rights_reserved
Caption: was performed on the molecules affected by these EMT‐related signalling mechanisms (Figure 5A, Table **S9**)  Table S9  Click here for additional data file
Genes (231): ACTN4 ALX1 ARID1A ARID2 ASH2L ATF3 BARX2 BCL10 BRCA1 CALR CBFB CCND1 CDKN2A CDX2 CEBPE CREB3 CREBBP CTCF CTNNB1 CUX1 CYLD DACH1 DLX3 DLX5 DNAJB6 DRAP1 DTX1 DUX4 E2F1 EBF1 ECSIT EGR1 EHF EHMT2 ELK1 EOMES EPAS1 ERF ERG ESRRA ETS1 ETV1 ETV4 ETV5 EZH2 FHL2 FOS FOSB FOSL1 FOSL2 FOXA2 FOXC1 FOXC2 FOXM1 FOXN3 FOXO3 FOXO4 FOXP3 FUS GABPB1 GATA3 GATA6 GFI1 GLI1 GLI2 GLI3 GLIS2 GRHL2 GSC GTF3A HAND1 HDAC1 HDAC10 HDAC3 HEY1 HEYL HHEX HIF1A HIF3A HMG20A HMGA1 HMGB1 HMGB2 HNF1B HOXA5 HOXA9 HOXB5 HOXB7 HOXC8 HOXC9 HOXD3 HTATIP2 HTT ID1 ID2 ID3 ID4 IKZF1 IRF1 IRF3 IRF8 ISX JUN JUNB KLF10 KLF11 KLF2 KLF4 KLF5 KLF6 KLF9 KMT2C KMT2D LDB1 LMO2 MBD2 MED16 MEF2A MEF2D MEIS2 MESP1 MESP2 MSX2 MTA1 MTA3 MTDH MTF1 MYB MYC MYF6 MYOD1 MZF1 NAB2 NCOR2 NDN NEUROG3 NFATC2 NFIA NFIC NFKB1 NFKB2 NFKBIA NFKBID NFYB NKX2-1 NKX3-1 NOSTRIN NOTCH1 NOTCH3 NPAS3 NRF1 OSR2 PAX3 PBX1 PCGF2 PDLIM1 PHB1 PIAS3 PITX2 PML POU5F1 PROX1 PSMD10 PTTG1 PYCARD RB1 REL RELA RELB RRP1B RUNX2 RUNX3 SCX SIM2 SIRT1 SIX5 SMAD2 SMAD3 SMAD4 SMAD6 SMAD7 SMARCA4 SNAI1 SNAI2 SNW1 SOX13 SOX2 SOX4 SOX7 SOX9 SP1 SP100 SP3 SPDEF SPZ1 SRA1 STAT3 STAT4 STAT6 TAF4 TAF4B TCF21 TEAD4 TFAP2A TFAP2C TFAP4 TFCP2 TP53 TP63 TP73 TRIM29 TRPS1 TWIST1 TWIST2 VHL WDR5 WDR77 WT1 WWC1 YBX1 ZEB1 ZEB2 ZNF100 ZNF24 ZNF254 ZNF350 ZNF429 ZNF43 ZNF431 ZNF85 ZNF91

Column: JCMM-27-672-s014.xlsx-Colorectal_Cancer_Metastasis-2000-2021_QIAGEN_All_rights_reserved
Caption: was performed on the molecules affected by these EMT‐related signalling mechanisms (Figure 5A, Table **S9**)  Table S9  Click here for additional data file
Genes (186): ACTN4 ARID1A ASH2L ATF3 BARX2 BCL10 CDKN2A CEBPA CEBPB CEBPD CEBPE CREB3 CTCF CTNNB1 CUX1 CYLD DLX3 DRAP1 DUX4 E2F5 EBF1 ECSIT EGR1 EHF ELF1 ELK1 EOMES EPAS1 ERG ETS2 ETV4 ETV5 EZH2 FOS FOSB FOSL1 FOSL2 FOXC1 FOXC2 FOXD1 FOXM1 FOXO4 FOXP3 FUS GABPB1 GATA6 GCM1 GFI1 GLI1 GLIS2 GRHL2 GSC GTF3A HDAC10 HDAC3 HEY1 HEYL HIF1A HIRA HMGB1 HMGB2 HNF1B HOXA10 HOXA5 HOXA9 HOXB5 HOXB7 HOXC9 HOXD3 HTATIP2 HTT ID1 ID2 ID3 ID4 IRF1 IRF8 JUN JUNB KEAP1 KLF10 KLF11 KLF2 KLF3 KLF5 KLF6 KLF9 KMT2C KMT2D LDB1 LEF1 LMO2 MBD2 MED16 MEF2A MEF2D MEOX2 MTA1 MTA3 MTF1 MYB MYF6 MYOD1 MZF1 NAB2 NCOR2 NDN NFATC2 NFE2L2 NFKB1 NFKB2 NFKBIA NFKBIB NKX2-1 NKX3-1 NOSTRIN NOTCH1 OSR2 PAX3 PHB1 PIAS3 PITX2 POU3F3 POU5F1 PSIP1 PSMD10 PYCARD RB1 RBPJ REL RELA RELB RRP1B RUNX2 RUNX3 SIM2 SIRT1 SIX1 SIX5 SMAD2 SMAD3 SMAD6 SMAD7 SNAI1 SNAI2 SNW1 SOX13 SOX2 SOX7 SP1 SP2 SP3 SPDEF SRA1 STAT3 STAT6 SUB1 TAF4 TAF4B TCF21 TFAP2A TFAP2C TFCP2 TP53 TP63 TP73 TSHZ3 TWIST1 TWIST2 VHL WDR77 WT1 YBX1 YY1 ZBTB46 ZEB1 ZGPAT ZNF100 ZNF24 ZNF254 ZNF350 ZNF429 ZNF43 ZNF431 ZNF85 ZNF91

Column: JCMM-27-672-s014.xlsx-Venn_diagram-Correlated_Gene
Caption: was performed on the molecules affected by these EMT‐related signalling mechanisms (Figure 5A, Table **S9**)  Table S9  Click here for additional data file
Genes (21): CTNNB1 CUX1 EOMES ERG ETV4 FOXM1 HIF1A JUN JUNB KLF11 NFKB1 NOTCH1 PITX2 RUNX3 SMAD2 SMAD3 SNAI1 STAT3 TP53 TP63 TWIST1

Column: JCMM-27-672-s019.xlsx-工作表1-Unnamed_2
Caption: developing FSTL3 (p = 0.006) (Figure S7). In patients with TWIST1, downstream regulators (Table **S12**)  Table S12  Click here for additional data file
Genes (21): ACTA2 AXL CCN4 CDH2 COL1A1 DCN FN1 FOSL1 HAND1 HAND2 IGFBP4 IGFBP5 ITGB3 MMP2 RUNX3 SNAI1 SPHK1 SPP1 TGFB1 TIMP3 VIM
